Paper: PMC11552449
Gene lists read by software from the paper's tables and supplementary files (Rummagene). Names were converted to human gene symbols, whatever the organism studied; row order is not kept.

Column: Table_4.XLSX-Kinase-AAK1
Genes (537): ABL1, ABL2, ACVR1, ACVR1B, ACVR1C, ACVR2A, ACVR2B, ACVRL1, ADCK1, ADCK2, ADCK5, AKT1, AKT2, AKT3, ALK, ALPK1, ALPK2, ALPK3, AMHR2, ANKK1, ANTXR1, ARAF, ATM, ATR, AURKA, AURKB, AURKC, AXL, BCKDK, BCR, BLK, BMP2K, BMPR1A, BMPR1B, BMPR2, BMX, BRAF, BRD2, BRD3, BRD4, BRDT, BRSK1, BRSK2, BTK, BUB1, BUB1B, CAMK1, CAMK1D, CAMK1G, CAMK2A, CAMK2B, CAMK2D, CAMK2G, CAMK4, CAMKK1, CAMKK2, CAMKV, CASK, CDC42BPA, CDC42BPB, CDC42BPG, CDC7, CDK1, CDK10, CDK11A, CDK11B, CDK12, CDK13, CDK14, CDK15, CDK16, CDK17, CDK18, CDK19, CDK2, CDK20, CDK3, CDK4, CDK5, CDK6, CDK7, CDK8, CDK9, CDKL1, CDKL2, CDKL3, CDKL4, CDKL5, CHEK1, CHEK2, CHUK, CILK1, CIT, CLK1, CLK2, CLK3, CLK4, COQ8A, COQ8B, CSF1R, CSK, CSNK1A1, CSNK1A1L, CSNK1D, CSNK1E, CSNK1G1, CSNK1G2, CSNK1G3, CSNK2A1, CSNK2A2, CSNK2A3, DAPK1, DAPK2, DAPK3, DCLK1, DCLK2, DCLK3, DDR1, DDR2, DMPK, DSTYK, DYRK1A, DYRK1B, DYRK2, DYRK3, DYRK4, EEF2K, EFNA2, EGFR, EIF2AK1, EIF2AK2, EIF2AK3, EIF2AK4, EPHA1, EPHA10, EPHA2, EPHA3, EPHA4, EPHA5, EPHA6, EPHA7, EPHA8, EPHB1, EPHB2, EPHB3, EPHB4, EPHB6, ERBB2, ERBB3, ERBB4, ERN1, ERN2, FASTK, FER, FES, FGFR1, FGFR2, FGFR3, FGFR4, FGR, FLT1, FLT3, FLT4, FRK, FYN, GAK, GCK, GRK1, GRK2, GRK3, GRK4, GRK5, GRK6, GRK7, GSK3A, GSK3B, GUCY2C, GUCY2D, GUCY2F, HASPIN, HCK, HIPK1, HIPK2, HIPK3, HIPK4, HSPB8, HUNK, IGF1R, IKBKB, IKBKE, ILK, INSR, INSRR, IRAK1, IRAK2, IRAK3, IRAK4, ITK, JAK1, JAK2, JAK3, KALRN, KDR, KIT, KSR1, KSR2, LATS1, LATS2, LCK, LIMK1, LIMK2, LMTK1, LMTK2, LMTK3, LRRK1, LRRK2, LTK, LYN, MAK, MAP2K1, MAP2K2, MAP2K3, MAP2K4, MAP2K5, MAP2K6, MAP2K7, MAP3K1, MAP3K10, MAP3K11, MAP3K12, MAP3K13, MAP3K14, MAP3K15, MAP3K19, MAP3K2, MAP3K20, MAP3K21, MAP3K3, MAP3K4, MAP3K5, MAP3K6, MAP3K7, MAP3K8, MAP3K9, MAP4K1, MAP4K2, MAP4K3, MAP4K4, MAP4K5, MAPK1, MAPK10, MAPK11, MAPK12, MAPK13, MAPK14, MAPK15, MAPK3, MAPK4, MAPK6, MAPK7, MAPK8, MAPK9, MAPKAPK2, MAPKAPK3, MAPKAPK5, MARK1, MARK2, MARK3, MARK4, MAST1, MAST2, MAST3, MAST4, MASTL, MATK, MELK, MERTK, MET, MINK1, MKNK1, MKNK2, MLKL, MOK, MOS, MST1R, MTOR, MUSK, MYLK, MYLK2, MYLK3, MYLK4, MYO3A, MYO3B, NEK1, NEK10, NEK11, NEK2, NEK3, NEK4, NEK5, NEK6, NEK7, NEK8, NEK9, NIM1K, NLK, NPR1, NPR2, NRBP1, NRBP2, NRK, NTRK1, NTRK2, NTRK3, NUAK1, NUAK2, OBSCN, OXSR1, PAK1, PAK2, PAK3, PAK4, PAK5, PAK6, PAN3, PASK, PBK, PDGFRA, PDGFRB, PDIK1L, PDK1, PDK2, PDK3, PDK4, PDPK1, PEAK1, PHKG1, PHKG2, PI4K2A, PI4K2B, PI4KA, PI4KB, PIK3C2A, PIK3C2B, PIK3C2G, PIK3C3, PIK3CA, PIK3CB, PIK3CD, PIK3CG, PIK3R4, PIM1, PIM2, PIM3, PINK1, PIP4K2A, PIP4K2B, PIP4K2C, PIP5K1A, PIP5K1B, PIP5K1C, PKDCC, PKMYT1, PKN1, PKN2, PKN3, PLK1, PLK2, PLK3, PLK4, PLK5, PNCK, POMK, PRAG1, PRKAA1, PRKAA2, PRKACA, PRKACB, PRKACG, PRKCA, PRKCB, PRKCD, PRKCE, PRKCG, PRKCH, PRKCI, PRKCQ, PRKCZ, PRKD1, PRKD2, PRKD3, PRKG1, PRKG2, PRKX, PRP4K, PSKH1, PSKH2, PTK2, PTK2B, PTK6, PTK7, PXK, RAF1, RET, RIOK1, RIOK2, RIOK3, RIPK1, RIPK2, RIPK3, RIPK4, RNASEL, ROCK1, ROCK2, ROR1, ROR2, ROS1, RPS6KA1, RPS6KA2, RPS6KA3, RPS6KA4, RPS6KA5, RPS6KA6, RPS6KB1, RPS6KB2, RPS6KC1, RPS6KL1, RSKR, RYK, SBK1, SBK2, SBK3, SCYL1, SCYL2, SCYL3, SGK1, SGK2, SGK3, SIK1, SIK2, SIK3, SLK, SMG1, SNRK, SPEG, SRC, SRMS, SRPK1, SRPK2, SRPK3, STK10, STK11, STK16, STK17A, STK17B, STK24, STK25, STK26, STK3, STK31, STK32A, STK32B, STK32C, STK33, STK35, STK36, STK38, STK38L, STK39, STK4, STK40, STKLD1, STRADA, STRADB, STYK1, SYK, TAF1, TAF1L, TAOK1, TAOK2, TAOK3, TBCK, TBK1, TEC, TEK, TESK1, TESK2, TEX14, TGFBR1, TGFBR2, TIE1, TLK1, TLK2, TNIK, TNK1, TNK2, TNNI3K, TP53RK, TRIB1, TRIB2, TRIB3, TRIM24, TRIM28, TRIM33, TRIO, TRPM6, TRPM7, TRRAP, TSSK1B, TSSK2, TSSK3, TSSK4, TSSK6, TTBK1, TTBK2, TTK, TTN, TXK, TYK2, TYRO3, UHMK1, ULK1, ULK2, ULK3, ULK4, VRK1, VRK2, VRK3, WEE1, WEE2, WHR1, WNK1, WNK2, WNK3, WNK4, YES1, ZAP70

Column: Table_4.XLSX-Ubiquitin-UBA1
Genes (932): AAMP, ABTB1, ABTB2, ABTB3, AHCTF1, AHI1, AHR, AIRE, AMBRA1, AMFR, ANAPC1, ANAPC10, ANAPC11, ANAPC13, ANAPC2, ANAPC4, ANAPC5, ANAPC7, ANKIB1, APAF1, AREL1, ARIH1, ARIH2, ARK2C, ARNT, ARPC1A, ARPC1B, ASB1, ASB11, ASB12, ASB14, ASB15, ASB2, ASB4, ASB6, ASB7, ASB8, ASB9, ATG10, ATG16L1, ATG16L2, ATG3, ATG5, ATG7, AURKA, BACH1, BACH2, BARD1, BAZ1A, BAZ1B, BCL6, BCL6B, BFAR, BIRC2, BIRC3, BIRC6, BIRC7, BOP1, BPTF, BRAP, BRCA1, BRWD1, BRWD3, BTBD1, BTBD18, BTBD19, BTBD2, BTBD3, BTBD6, BTBD7, BTBD8, BTBD9, BTRC, BUB3, C10orf90, C17orf78, CADPS2, CBL, CBLB, CBLC, CBLL1, CBLL2, CBX4, CCIN, CCNB1IP1, CCNF, CCRL2, CDC16, CDC20, CDC20B, CDC23, CDC26, CDC27, CDC34, CDC40, CDCA3, CFAP251, CFAP44, CFAP52, CFAP57, CHAF1B, CHD3, CHD4, CHD5, CHFR, CIAO1, CISH, CNOT4, COMMD3-BMI1, COP1, COPA, COPB2, CORO1A, CORO1B, CORO1C, CORO2A, CORO2B, CORO6, CORO7, CORO7-PAM16, CPNE1, CRBN, CREBBP, CSTF1, CUL1, CUL2, CUL3, CUL4A, CUL4B, CUL5, CUL7, CUL9, DAW1, DCAF1, DCAF10, DCAF11, DCAF12, DCAF12L1, DCAF12L2, DCAF13, DCAF15, DCAF16, DCAF17, DCAF4, DCAF4L2, DCAF5, DCAF6, DCAF7, DCAF8, DCAF8L1, DCAF8L2, DCUN1D1, DCUN1D2, DCUN1D3, DCUN1D5, DDB1, DDB2, DENND3, DIDO1, DMWD, DMXL1, DMXL2, DNAAF10, DNAI1, DNAI2, DNAI3, DNAI4, DPF1, DPF2, DPF3, DPH7, DTL, DTX1, DTX2, DTX3, DTX3L, DTX4, DYNC1I1, DYNC1I2, DYNC2I1, DYNC2I2, DZIP3, E4F1, EED, EFCAB8, EIF3I, EIPR1, ELOA, ELOB, ELOC, ELP2, EML1, EML2, EML3, EML4, EML5, EML6, ENC1, EP300, ERCC8, FAM53C, FANCL, FBH1, FBXL12, FBXL14, FBXL15, FBXL17, FBXL19, FBXL2, FBXL20, FBXL3, FBXL4, FBXL5, FBXL6, FBXL7, FBXL8, FBXO10, FBXO11, FBXO15, FBXO17, FBXO2, FBXO22, FBXO25, FBXO27, FBXO28, FBXO3, FBXO30, FBXO31, FBXO32, FBXO33, FBXO4, FBXO40, FBXO42, FBXO44, FBXO45, FBXO48, FBXO6, FBXO7, FBXO8, FBXO9, FBXW10, FBXW10B, FBXW11, FBXW2, FBXW4, FBXW5, FBXW7, FBXW8, FBXW9, FEM1B, FEM1C, FUS, FYCO1, FZR1, G2E3, GAN, GEMIN5, GNB1, GNB1L, GNB2, GNB3, GNB4, GNB5, GPR75-ASB3, GRWD1, GTF2H2C, GTF3C1, GTF3C2, GZF1, HACE1, HDAC4, HECTD1, HECTD2, HECTD3, HECTD4, HECW1, HECW2, HERC1, HERC2, HERC3, HERC4, HERC5, HERC6, HIC1, HIC2, HIRA, HLTF, HOXB4, HUWE1, IBTK, IFT122, IFT172, IFT80, ING1, ING2, ING3, ING4, ING5, INTS12, IRF2BP1, IRF2BPL, ITCH, IVNS1ABP, JADE1, KAT2B, KAT6A, KATNB1, KBTBD12, KBTBD13, KBTBD2, KBTBD3, KBTBD4, KBTBD6, KBTBD7, KBTBD8, KCMF1, KCTD10, KCTD11, KCTD13, KCTD17, KCTD2, KCTD21, KCTD3, KCTD5, KCTD6, KCTD7, KCTD9, KDM2A, KDM2B, KDM5A, KDM5B, KDM5C, KDM5D, KDM7A, KEAP1, KIF21A, KIF21B, KLHL1, KLHL10, KLHL11, KLHL12, KLHL13, KLHL14, KLHL15, KLHL17, KLHL18, KLHL2, KLHL20, KLHL21, KLHL22, KLHL23, KLHL24, KLHL25, KLHL26, KLHL27, KLHL28, KLHL29, KLHL3, KLHL30, KLHL31, KLHL32, KLHL33, KLHL34, KLHL35, KLHL36, KLHL38, KLHL4, KLHL40, KLHL41, KLHL42, KLHL5, KLHL6, KLHL7, KLHL8, KLHL9, KMT2A, KMT2B, KMT2C, KMT2D, LDB2, LLGL1, LLGL2, LNX1, LONRF1, LONRF2, LONRF3, LRR1, LRRC41, LRSAM1, LRWD1, LTN1, LYST, LZTR1, MALT1, MAP3K1, MAPKBP1, MDM2, MDM4, MED16, MED8, MGRN1, MIB1, MIB2, MID1, MID2, MIOS, MKRN1, MLST8, MNAT1, MSL2, MTF2, MUL1, MYCBP2, MYLIP, MYNN, NACC1, NACC2, NAE1, NBEA, NBEAL1, NBEAL2, NEDD1, NEDD4, NEDD4L, NEURL1B, NEURL2, NEURL3, NFX1, NHLRC1, NLE1, NOL10, NOSIP, NSD1, NSD2, NSD3, NSMAF, NSMCE1, NSMCE2, NUP37, NUP43, NUP62, NWD1, ODAD2, OSTM1, PAAF1, PAFAH1B1, PAK1IP1, PATZ1, PCGF1, PCGF2, PCGF3, PCGF5, PCGF6, PDLIM2, PDZRN3, PDZRN4, PEDS1-UBE2V1, PELI1, PELI2, PELI3, PEX10, PEX12, PEX2, PEX7, PHF1, PHF10, PHF14, PHF2, PHF21A, PHF8, PHIP, PHRF1, PIAS1, PIAS2, PIAS3, PIAS4, PIK3R4, PJA1, PJA2, PLAA, PLRG1, PML, POC1A, POC1B, PPARA, PPARG, PPIL2, PPP2R2A, PPP2R2B, PPP2R2C, PPP2R2D, PPWD1, PREB, PRKN, PRPF19, PRPF4, PWP1, PWP2, RAB40A, RAB40AL, RAB40B, RAB40C, RACK1, RAD18, RAE1, RAG1, RANBP2, RASD2, RBBP4, RBBP5, RBBP6, RBBP7, RBCK1, RBX1, RC3H1, RC3H2, RCBTB1, RCBTB2, RCHY1, RFFL, RFPL4A, RFPL4B, RFWD3, RHOBTB1, RHOBTB2, RHOBTB3, RICTOR, RING1, RLIM, RMND5A, RNF10, RNF103, RNF11, RNF111, RNF113A, RNF113B, RNF114, RNF115, RNF121, RNF122, RNF123, RNF125, RNF126, RNF128, RNF13, RNF130, RNF133, RNF135, RNF138, RNF139, RNF14, RNF141, RNF144A, RNF144B, RNF145, RNF146, RNF148, RNF149, RNF150, RNF151, RNF152, RNF157, RNF166, RNF167, RNF168, RNF170, RNF175, RNF180, RNF181, RNF182, RNF185, RNF186, RNF187, RNF19A, RNF19B, RNF2, RNF20, RNF208, RNF212, RNF212B, RNF213, RNF215, RNF216, RNF217, RNF220, RNF222, RNF223, RNF225, RNF24, RNF25, RNF26, RNF31, RNF32, RNF34, RNF38, RNF39, RNF4, RNF40, RNF41, RNF43, RNF44, RNF5, RNF6, RNF7, RNF8, RNFT1, RNFT2, RPTOR, RRP9, RSPRY1, RWDD3, SAE1, SART1, SCAF11, SCAP, SEC13, SEC31A, SEC31B, SEH1L, SETMAR, SH3RF1, SH3RF2, SH3RF3, SHKBP1, SHPRH, SIAH1, SIAH2, SKIC8, SKP1, SKP2, SLX4, SMU1, SMURF1, SMURF2, SNRNP40, SOCS1, SOCS2, SOCS3, SOCS4, SOCS5, SOCS6, SOCS7, SPAG16, SPOP, SPOPL, SPSB1, SPSB2, SPSB4, SRM, SSR3, STC1, STRAP, STRN, STRN3, STRN4, STUB1, STXBP5, STXBP5L, SYVN1, TAF3, TAF5, TAF5L, TBC1D31, TBL1X, TBL1XR1, TBL1Y, TBL2, TBL3, TEP1, THOC3, THOC6, TLE1, TLE2, TLE3, TLE4, TLE6, TMEM129, TMEM183A, TMF1, TNFAIP1, TNFAIP3, TOPORS, TRAF2, TRAF3, TRAF3IP2, TRAF4, TRAF5, TRAF6, TRAF7, TRAIP, TRIM10, TRIM11, TRIM13, TRIM15, TRIM16, TRIM17, TRIM2, TRIM21, TRIM22, TRIM23, TRIM24, TRIM25, TRIM26, TRIM27, TRIM28, TRIM3, TRIM31, TRIM32, TRIM33, TRIM35, TRIM36, TRIM37, TRIM38, TRIM39, TRIM4, TRIM40, TRIM41, TRIM43, TRIM45, TRIM46, TRIM47, TRIM48, TRIM5, TRIM50, TRIM51, TRIM52, TRIM54, TRIM55, TRIM56, TRIM58, TRIM59, TRIM6, TRIM6-TRIM34, TRIM60, TRIM61, TRIM62, TRIM63, TRIM65, TRIM66, TRIM68, TRIM69, TRIM7, TRIM71, TRIM72, TRIM73, TRIM74, TRIM8, TRIM9, TRIML1, TRIP12, TRPC4AP, TSG101, TTC3, UBA2, UBA3, UBA5, UBA6, UBA7, UBE2A, UBE2B, UBE2C, UBE2D1, UBE2D2, UBE2D3, UBE2D4, UBE2E1, UBE2E2, UBE2E3, UBE2F, UBE2G1, UBE2G2, UBE2H, UBE2I, UBE2J1, UBE2J2, UBE2K, UBE2L3, UBE2L5, UBE2L6, UBE2M, UBE2N, UBE2NL, UBE2O, UBE2Q1, UBE2Q2, UBE2R2, UBE2S, UBE2T, UBE2U, UBE2V1, UBE2V2, UBE2W, UBE2Z, UBE3A, UBE3B, UBE3C, UBE3D, UBE4A, UBE4B, UBOX5, UBR1, UBR2, UBR4, UBR5, UCHL1, UFC1, UFL1, UHRF1, UHRF2, UPF1, UTP15, UTP18, UTP4, VHL, VPS18, VPS41, WDFY1, WDFY2, WDFY3, WDFY4, WDHD1, WDR1, WDR11, WDR12, WDR13, WDR17, WDR18, WDR20, WDR24, WDR25, WDR26, WDR27, WDR3, WDR31, WDR33, WDR36, WDR37, WDR38, WDR4, WDR41, WDR43, WDR44, WDR45, WDR45B, WDR47, WDR48, WDR49, WDR5, WDR53, WDR54, WDR55, WDR59, WDR5B, WDR6, WDR62, WDR64, WDR7, WDR70, WDR72, WDR74, WDR75, WDR76, WDR77, WDR81, WDR82, WDR83, WDR86, WDR87, WDR88, WDR89, WDR90, WDR91, WDR97, WDSUB1, WDTC1, WIPI2, WRAP53, WRAP73, WSB1, WSB2, WWP1, WWP2, XIAP, ZBTB1, ZBTB10, ZBTB11, ZBTB14, ZBTB16, ZBTB17, ZBTB18, ZBTB2, ZBTB20, ZBTB21, ZBTB22, ZBTB24, ZBTB25, ZBTB3, ZBTB33, ZBTB34, ZBTB35, ZBTB37, ZBTB38, ZBTB39, ZBTB4, ZBTB40, ZBTB41, ZBTB42, ZBTB43, ZBTB44, ZBTB45, ZBTB46, ZBTB47, ZBTB48, ZBTB49, ZBTB5, ZBTB6, ZBTB7A, ZBTB7B, ZBTB7C, ZBTB8A, ZBTB8B, ZBTB9, ZC3HC1, ZFP91, ZMIZ1, ZMIZ2, ZNF106, ZNRF1, ZNRF2, ZNRF3, ZNRF4, ZSWIM2
